Paper: PMC5001667
Source: Rummagene, which extracts columns of genes from supplementary tables. Genes are given as human symbols even where the study used another organism, and not in the table's order.

Column: ott-9-5163.nxml--Gene_name
Caption: real targets of miR-198 due to same trend of the expression in liver tumor (**Table 5**)  Expressions of 34 genes based on TCGA dataset (369 liver tumor tissues and 50 adjacent nontumor tissues)BIRC5FANCD2EGFHMGA1GPSM2H2AFXPOLD1HOXB13HDAC4SPDYASETDB1MYBCDK4OGTNCOR2MLL2RAD52SMAD2CYCSNLKVCPDGCR8SP1POLR2EPPP1R9BADARB1NOVA1SPTBN1CTBP2CBSSERPINF2THBS1CD4DACH1
Genes (33): POLD1 CTBP2 FANCD2 SP1 EGF BIRC5 GPSM2 MYB DACH1 CYCS OGT ADARB1 RAD52 POLR2E SMAD2 CDK4 SPTBN1 SERPINF2 H2AX SETDB1 SPDYA HOXB13 THBS1 CBS DGCR8 CD4 HMGA1 NCOR2 PPP1R9B NOVA1 NLK VCP HDAC4
